Paper: PMC12335816 (part 9 of 13)
Source: Rummagene, which extracts columns of genes from supplementary tables. Genes are given as human symbols even where the study used another organism, and not in the table's order.

Column: NIHMS2099510-supplement-4.xlsx-Correlation_AD_traits-Unnamed_4
Genes (2012): ZFAND4, RGS9BP, TP53RK, SLC41A1, GPR161, CAPS, SYNC, BRD10, JTB, CREBL2, ZNF746, PLEKHA6, TRERF1, STX6, SLC41A2, RBM48, HINT3, VPS26B, MS4A14, C8orf82, RPS6KA3, CDK19, FOXK2, ANKRD40, FAM13A, CELSR3, MAP4K4, HTR1D, APBA1, SETD3, KBTBD2, ZBTB1, KCNA3, ACAN, FAM229A, KCTD11, NF2, OTUD7A, FIMP1, CNOT8, PPIL6, VPS4A, UBE2QL1, ZNF582, BRPF1, ECE1, ZMYND11, RC3H1, PROB1, SLC35C1, ASH1L, USP12, DCBLD2, CCDC3, PCIF1, ERCC6, DACT3, CSRNP1, CNIH4, ZKSCAN5, RASSF3, EIF4G2, GRM1, HOMER3, PCDHB9, SOAT1, EPB41, C18orf54, ATXN7, BICD2, UBXN2A, CDCA4, ANKRD11, PRP4K, SDK1, AP4E1, KNOP1, MEGF9, LHFPL2, FKBP5, HIF3A, ZNFX1, ADAMTSL5, USP34, SEPTIN8, PPARG, SOX12, BCL11B, MINDY4, HSPB2, KANK2, TAFA4, RAPGEF5, CCDC71L, IRAK2, USP2, PHF2, AQP6, FAM135B, TCHH, CHCHD4, MEX3C, MRPL34, ARFGAP3, CNNM1, HDAC2, ENAH, CEBPG, HECA, WNK1, DLG2, SDHAF2, HEBP2, SLC43A3, PNPLA6, ANGPT1, TFIP11, POLDIP3, THOC5, PIGM, EFR3A, GTF3A, USP53, WFS1, GALM, ENOX2, ERGIC1, MID1IP1, TEKT2, HIPK3, NCK1, STRADB, TSC22D2, ACBD5, LRIT2, ITGB5, NEBL, SCGN, DDX23, RAPGEF1, GCNA, SPART, ST7, SGCG, ZYG11B, RPRM, GEMIN4, OTULINL, ZBTB7B, TMEM81, GPRASP3, SLC9D1, RANBP3, RNF24, FBXO5, CHD4, AEBP1, BEND7, PINLYP, MAF, AKAP8, EMP3, TNS3, IVNS1ABP, H2AZ2, CHST11, ZNF317, ITGB8, PIEZO2, MYCL, NFIC, TBC1D1, TAF5, CHD3, LDHAL6A, RC3H2, YES1, MAMDC2, KLHL17, MCM8, EVI5, DCAF10, MXI1, KLF13, DUSP3, HMBOX1, CRB2, CYB561A3, ANPEP, PALB2, CDV3, GNE, PRR19, COL21A1, NINJ1, PLAGL2, APLN, FURIN, TENT5B, KCNN3, NPNT, MTSS2, PDZRN3, KCTD9, C15orf61, ARHGEF6, JAKMIP3, NXPE3, GIGYF2, SOX1, FBXO46, STARD10, ICMT, MIER1, ADNP, C1QTNF3, CMBL, ITPKB, FSD1L, GKAP1, HERC3, NR2F2, TMX1, OPRK1, NTAN1, TAF3, C5orf24, RCC2, LOC728743, FRMD6, TUBGCP4, PDZD8, RTL8B, RAF1, NRIP2, INTS7, TTC7B, GTF3C4, LTAP1, MIER3, GPR176, RYBP, ADAT3, IFNLR1, IRF2BP1, CCDC117, CIC, STK35, AFF4, TGFB1, KDSR, RINL, TRIM8, LMTK2, SYNM, SRSF4, SEPTIN3, RAP1A, KLHL2, PDE4D, MAP7D3, SAP30L, VAT1, TRIM44, ZNF547, RCAN1, ACVR1B, TRIM71, FBXO31, BSDC1, CPEB1, DDX3X, SALL1, ZBTB43, DENND11, CNKSR2, CENPS, CRTAP, SLC7A1, MPRIP, AMPD2, KIF3C, ETF1, MCUR1, GLIPR1, CLMN, ORAI2, SYNJ2BP, TAFA2, NCOA5, PRKD3, TMTC1, TSHZ2, FAN1, TOP3B, PRDM10, GFOD1, LNPEP, RNF216, CARHSP1, ELK4, ARHGAP35, FZD9, TNKS2, PCDHA8, BTG1, ELF1, TULP4, MYH7, KIF16B, PPP1R15B, DYNC1LI2, JADE2, PDE4DIP, CCDC74A, KCNJ12, ZNF71, DUSP14, ZBED1, RAP2A, KCNK9, GCK, SREK1IP1, ERLIN1, KIAA0930, PPM1A, INTS13, TMEM245, LRRC4, VEZF1, ZBTB2, NGFR, HNRNPAB, SESN3, EFNA5, TOPBP1, TDRD7, KLHL34, FBXO2, UBE2D4, SOCS5, FYTTD1, ADIPOR2, ARHGAP21, FAM168B, GALNT1, RSL1D1, AFTPH, ZFR, MAN2A2, ZNF318, MEPCE, CGGBP1, RBM17, SMAD2, WDR33, HPSE2, DYRK1A, EZR, KCNC1, BPTF, KCNJ10, SIK2, LRRC46, RPP25, SLC35F3, KSR2, SLC6A9, H3C6, PAPOLA, ATXN1L, RESF1, EIF2B2, PIK3R3, SRSF10, JMY, HNMT, RP2, SPEN, MGAT5, PPP2R2D, CENPN, TGOLN2, PRKAR2A, FBXO41, CDA, GCC1, DNAJB6, KLHL8, HVCN1, NEFH, PSD2, ZNF768, FRAT2, SNX25, ANGPT2, FOXO3, PCGF2, DOK3, ZNF263, STAG1, MICAL3, ARHGAP42, SPIRE1, FAM171A1, THTPA, CPQ, ELK1, NSD2, GPBP1L1, RIMKLA, LATS1, ISM2, SOCS2, ADAM33, NGB, ABTB2, PPM1D, B3GLCT, PPM1B, ADRA1A, P2RY14, ALOX15B, GYPC, NCOA6, C8orf88, DUSP22, RAB22A, KIF3B, CHUK, DUSP1, UCK1, CAMSAP2, SLC7A2, RAB9A, MORC3, CDC25A, POGK, FAM107B, TTI2, UBXN2B, HS6ST1, ZNF689, MYLIP, OGFRL1, IMPDH1, OTUD1, ZBTB41, ZHX1, SREK1, KCNA1, MSL3, RBM38, METTL14, ARHGAP5, TIPE1, ENTREP3, ITIH5, CRY1, PTPRU, MKLN1, ROCK1, ARHGAP9, CDC73, TTL, PHF3, GPS2, SMARCD3, CYLD, TMEM26, FCHSD2, NIPA1, MON1A, ZNF605, ZNF777, FAM181B, KLRG1, TEX10, SACK1D, KPTN, ZNF398, RAB6B, TUSC1, SPOCK3, SMARCA1, SETD7, KIAA1671, EXD2, ZNHIT6, NR2C2, MTMR10, PAIP1, MBNL2, PFKP, SNN, MRPL49, PAFAH1B2, MB21D2, BID, FEM1B, BAG2, IPO8, MCRIP2, EFNB2, MAPK4, AR, ACER3, NR3C1, NEK4, INPPL1, TPST2, ARRB1, MAP3K3, STAU1, PALS1, SLC25A30, RFX2, ZBTB14, ATRX, G3BP1, MYRIP, SLC30A4, DNAI4, IFFO2, GGA2, FAM53C, TTC28, DRAXIN, PNPT1, GCHFR, CDR2L, GSPT1, IGIP, ZNF181, DENND5B, ZNF219, HS3ST1, SLMAP, CCDC69, ARSK, MAP2K4, E2F4, RAB3D, ARHGAP28, NCOA3, ANKRD9, FOXG1, MTF1, SPECC1L, VGLL3, ING1, SIRT4, PLEKHA2, PPP4R2, SEC24B, VASP, OTUD4, NFIB, SYNJ2, TFDP2, PPP1CC, NKX1-2, RELA, LSM14A, MDGA1, SLCO3A1, PPTC7, PURB, FAM117B, IKBIP, ERBIN, HIPK1, RANBP3L, FUT9, FMNL2, TRMT2B, TTC39A, NETO2, NPAS2, ZNF33A, PHAX, TCEA3, NRDE2, KCNJ6, FXR1, MAP6, SLTM, TCP11L2, JHY, DAB2IP, JAKMIP2, ITGA10, NANOS1, ZNF397, ASB6, CLIP1, FXR2, MTO1, CCDC97, CPEB3, TBC1D20, ZNF281, TBC1D5, PEDS1, MAPKAPK2, DTX1, IFT140, NEK7, PELI2, SLC5A11, TCF12, NR1D2, TSC22D3, ARSL, DNAJC14, USP31, GAREM2, ASPHD2, CPM, ZNF37A, TMEM263, MRAS, RAB11FIP5, TNS1, SPR, PCGF1, DNAH11, LRRC37B, PPP3CC, ZMAT3, STK4, NDNF, TAF4, STIM2, SLC60A1, PLCXD2, TMPO, HSD17B1, FBXO33, NT5DC2, AKR1B1, BRD2, RNF7, DPF1, DBI, BCL9L, ST8SIA1, CYTH3, KCNN1, SASH1, SLC4A11, USP47, CREBBP, NR6A1, DOT1L, SPN, ZBTB34, ZNF148, PHETA1, SESN1, ARL5A, MAFF, RFTN2, ZDHHC7, NALF2, RNF220, SEPHS1, GAB1, MAP3K10, RWDD1, MED13, S100A6, WIPI2, CRYBG3, RHOT1, NYAP2, ZNF853, CENPL, MAZ, PGPEP1, REXO4, DKK1, FLII, AQR, ARAP1, KCNS3, MTMR12, RPAP3, AFF2, PHOSPHO2, ZMPSTE24, IL15, PLCE1, INSYN1, ZNF664, DNAJC21, TRIR, PTPN21, STOX2, ZNF322, SLC30A1, CASP6, PCDH18, CLXN, C17orf67, RBL1, HAUS3, MTRFR, FBXL3, CKS1B, CMPK1, MUC4, ZNF112, CLN6, VCAN, KCMF1, ZSCAN2, BCL2, FZD1, SENP3, ZSCAN21, GPR26, ZNF431, DNAAF8, ZNF74, ZFX, MGA, CEP250, ZNF704, PADI2, COBL, MAF1, LCAT, PDGFRB, CTBP2, PDXP, PSPN, AMER2, POU3F4, PLEKHM3, ZNF250, WDR26, AMFR, HSPA2, SPOPL, BTBD6, KLHL13, HDAC4, HSDL1, KRI1, SORT1, PURG, SLC47A1, TSPAN14, RHOQ, BRPF3, FAM131C, FIZ1, ZBTB40, IFIT2, CCDC86, NOP14, SEC22C, FGF5, PACSIN2, WDR76, MACROD1, USF3, TAL1, TMEM268, AK9, BRI3, FBXO32, ATG4C, UBE2J1, GOLPH3L, MARCHF8, UPB1, SMIM13, DDB2, CDS2, THRB, ZNF562, RCC1, SKA2, PRPF38B, NFKB1, CHGA, BRD7, APAF1, FOXN3, PDP2, PTCHD1, HCFC1, ERMAP, ARHGEF12, GIPR, SLC47A2, RRAGC, KCNH2, STARD7, MAML1, RARB, CLIP2, ZEB1, SP9, MSRB3, CEP19, CNOT6, ARHGEF5, NFYA, FBXL14, LRFN3, USP27X, CARD6, HS2ST1, CTDSPL, ITPRID2, FOXD1, MINDY2, NPEPPS, PPM1G, KLF5, RPAP2, WWP1, U2AF2, SOX4, UBR7, ZNF740, POLA1, KIF5C, ABHD6, PPP4R1, AK4, SYS1, GRK3, POU3F3, ADAM10, ARFGEF2, ACVR1, DESI2, METTL16, UNC119, SCO1, ZNF488, CEP104, TNIP1, SLITRK5, PSPH, ZNF507, NCAPG2, LSMEM1, NAA30, MTUS2, TMEM127, TRIM13, CIZ1, FITM2, RAG1, AKTIP, SSC5D, SOCS4, VPS13D, BNC2, SPAG5, ARF6, KCNH5, HERPUD1, PEX5, SHISA2, H2AZ1, C1orf174, DDX39A, TAFA5, ZNF513, SOS2, KIAA1958, SMIM3, TNRC6B, IQCE, ANK2, RFX7, IZUMO1, SYT2, IRAK1, SRXN1, TIMELESS, VSTM4, DSTYK, ALKBH4, SUN2, SCARF2, NCK2, WSCD2, CTCF, TRAPPC2, CPSF2, CNFN, KANSL1L, ANXA9, MMS22L, DUSP19, SIRT1, RBBP5, ARMH3, BMAL1, CLDN15, UBA2, EBF4, ITPRIPL1, ZSCAN22, TBC1D14, TMPRSS5, EPB41L1, INTS12, ASB1, DCTN5, SHLD2, ARHGEF7, PKP1, PIP5K1B, ITGA11, COL1A2, RBPMS2, UBE2R2, CDK2AP1, ZDHHC14, PIM3, HMG20B, VASH2, PLPP1, CELF1, BLTP2, GPAT4, TMEM243, ZNF8, N4BP1, CSRP1, ILK, CDH2, PPP1R1C, SMAD7, SRRT, PLD4, YKT6, AEBP2, MBD3, ZCCHC2, TNPO1, TRAK2, SLC25A44, GOLPH3, ZRANB1, CD151, ESYT3, CCDC127, RAB23, LCA5, SLC38A11, NBPF26, BTBD3, PHETA2, DHFR, ZNF286A, ERVMER34-1, NWD1, FGF18, GAS1, SKIL, PIGP, ZC3H12C, KAT6B, ARHGAP44, CERS6, ZC3H12B, SPHK2, POLG, ZSWIM7, CAVIN4, SLC22A15, DENND2A, LMO3, FAABTP, AHSA1, HELZ, ITSN1, GOLGB1, POU3F2, CTF1, ASXL1, DIPK2A, MAPK13, FBXO45, GALNT8, CLEC5A, STAT5B, SPG21, SLC6A20, PTPN11, NRAP, LPIN1, TADA2B, GOLGA7B, SFTPC, ABL2, NSD1, ADORA1, ZCCHC3, KMT2E, CREBRF, SLC39A11, TRIO, CRK, PTGES, WWC1, HDGF, ZNF621, SMARCC2, PDS5A, TSHZ3, NFKBIA, ANAPC16, SNPH, CBL, SENP2, NFATC4, KIAA0408, KIF1B, STX2, DDIT4L, ALKBH5, RMND5A, POLN, ZFYVE9, MARF1, SKI, LIN7C, MVB12A, RABEP1, TRIM5, PHF8, TBX18, TMEM11, MAPK1, LCORL, ISYNA1, RBBP6, WAPL, DKK3, PDE5A, GFOD2, NSD3, SNX27, TCF7L1, DRD1, PHYHD1, MAP4K5, ZFP91, HSPA4, ITPK1, GAS2L1, TANC2, ST3GAL6, FOXD4L3, SLC44A1, ADRA2A, TDP2, RHOF, RGS6, ILRUN, USP42, BHLHE41, LTBP2, CHDH, PPP4R3A, COLGALT1, IGFBP5, LAG3, EHBP1, HACD2, SNRNP48, TAF8, ZSCAN29, BCL2L13, POMGNT2, WNT2, SPAG9, TWNK, RND2, CCDC85C, MLLT3, THAP11, KIF5B, MFAP1, GPRIN1, CALHM2, CCDC181, ZNF765, PAXIP1, ELAVL1, SNAI2, SEMA7A, KAT6A, RBM7, MTA3, PPP6R1, ZNF787, RPL14, ARG2, TSHZ1, DIO3, SSTR2, HEATR5A, PRELP, MAX, HIVEP3, SPATA2, ITPRIP, TIMM22, RASGRP3, ZNF41, GRB10, SSU72, TAB2, AKR1C1, MKRN2OS, LRRN3, ZBTB16, SLAIN2, PDXDC1, EI24, CEBPA, AMD1, SLC25A18, BMI1, SMTN, CNST, GIT1, PTRHD1, PIK3CD, SIX4, ASPM, CCP110, PALM3, DLC1, ADAMTSL3, FBL, MSX1, TNKS, GIMAP6, MYO5A, ANTXR2, MFAP3, ARL10, RNF227, NIN, EMSY, NCAPD2, PLCB4, EIF4G1, LOC102724200, CBX5, INAFM2, PLEKHB1, LRATD2, USP21, RASSF8, MYCN, ZNF106, SMPDL3A, FOXM1, PDSS2, ZNF143, CRKL, FNIP2, MTSS1, MEX3A, PTPN4, KLB, CLPB, KCNJ9, GNAZ, AGFG2, PALS2, CHD1, GEMIN6, CADPS2, SLC36A4, H2AC25, ZNF394, GID8, ZNF697, ANKRD12, ZHX3, TEF, TFEC, MED13L, FRMPD3, FHL5, ZCCHC18, FBXW11, CCDC6, SERHL2, PURA, RASL10B, LIN9, PEPD, TXNDC11, DNAJC28, HIRA, TOR1B, CLOCK, TRARG1, PNRC2, HSFX1, KTN1, SACS, CHST6, CRACD, SH3PXD2B, PLXDC2, DCUN1D2, QTMAN, PPP1R9A, PKNOX1, DENND5A, ZMYND10, FNTB, NHSL3, HTR1E, MAN1C1, LARP1, CDC42BPA, CCDC120, HABP2, KCNJ16, P3H2, SERTAD4, DYRK2, FZD8, HUWE1, OR7C1, CTNND2, UBXN7, BOD1, PPP1R16B, PSD4, KLHL24, SAMD1, ASXL2, DEDD, B9D2, NPTX1, EPC1, MUC1, ANK1, RFLNB, AAR2, INKA2, TMEM119, TMEM200C, SALL3, BMPR1A, ADCY9, PHACTR2, SOCS7, CAPN2, ASCL1, WNK3, KCNK12, MYLK4, WNT5A, IMPG2, RAD51, ZNF205, AJUBA, RNF39, TFR2, IRS2, KDF1, UBE2L3, PEX26, GGA3, GJA1, RFX5, SZRD1, TPD52L1, IQGAP1, KIF13B, UNC5B, CMTM4, NSMCE3, SP1, BAZ1B, TGFBRAP1, AEN, HSPB7, WNT7A, PHF21A, HMGN5, SPHK1, TFAP2C, MED21, ZBTB42, DIAPH1, COL11A1, ZNF592, KBTBD4, HNRNPH3, RRAD, KIF5A, ZNF174, PTP4A2, ADORA3, PRUNE1, GPER1, DOCK1, ROCK2, TMCC1, ATP11B, SUPT6H, C19orf81, SYNCRIP, YOD1, PDCL3, TMT1B, LDAF1, CIPC, CD24, CENPV, RALGPS1, VIT, SYDE1, REL, WNK4, MCPH1, CTDSP2, C11orf68, NUPR1, LILRA2, KCTD16, HP1BP3, NFATC2, IL17RB, UFD1, NFYB, PAK4, OSGIN2, PDS5B, TOB1, ZNF292, FLRT3, CAMK2G, FZD7, HEXIM1, SHISA3, SCMH1, PCNX4, MTIF2, PUM2, RPS6KA1, WBP1L, SWAP70, SETD2, TGFB1I1, LRRC1, PPP1R21, PEX5L, FANCE, RALBP1, CARD11, GOLGA4, CLCN4, RAPGEF2, ITGA8, ZMYND8, RGMB, KMT2A, THOC6, DIDO1, ZBTB12, UHRF1, RERE, PCBP2, AHCTF1, AXIN1, PCBP1, NUDT3, MREG, MAML3, SLC38A2, SPPL3, PCYT1A, DRC8, INPP1, NR2F1, MYOT, PRCP, IHO1, ATG101, TLE4, XKR8, FRMD5, ATP8B2, SLC45A4, PBRM1, SMG5, ZNF583, TRIP10, MINDY1, RETREG2, CENPO, RPS6KA2, PATL1, PPP1R10, SPACA6, DCP2, BRWD3, PLCL1, MACIR, MAPKAP1, H1-0, AATF, TMEM170B, TP53INP1, HIGD1B, GDE1, RNF6, AP1G1, SRRD, PBX3, DCAF1, SIPA1L3, ARHGEF10L, DDX52, STK24, PPFIBP1, PLEKHO1, IFT46, KLF3, GMEB2, LCOR, GORASP2, FRMPD1, RNF8, HOOK2, OSBPL11, MBD2, KIAA1549, PRDM11, PHF6, CAB39, KMT2C, RAB29, PRKG1, EFCAB5, ZNF813, TEAD2, YY1, UBE2Q1, ZNF845, ATF4, UBTD2, PYGM, IGF1R, NFAT5, HAPLN4, MECP2, TYW3, PLXNB1, PELI1, JADE3, KCNJ3, FKBPL, TBX6, MAP1A, MCHR1, RPS6KA5, CLEC4E, CDK11A, GOLM2, ZNF879, INO80, SOWAHA, PHF23, IP6K3, RASEF, CHD9, ANKRD45, CEP120, ANO6, INO80D, OGN, CAVIN1, ZBTB7C, STARD13, ODAD3, PHAF1, XKR7, DEK, RTN2, EP300, PLEKHA1, RNF130, SLA, ACIN1, PRRG4, LOC122455342, CERK, ART3, TTN, IP6K1, PIRT, FEM1A, ZNF2, IRF2BP2, KCNMB4, TIFA, ZCCHC14, FAM193A, AIFM3, RNASEH2C, GPR12, ZBTB38, SYNE2, GNMT, MOSPD1, CCDC149, DLG5, PCDH7, FLRT2, TMEM64, SLC22A23, SGPL1, PLD5, CTTNBP2, PTMS, AQP5, RIMS4, YIPF4, RFX1, MITF, ARHGAP10, ING2, PIP4K2B, RBM15, TMEM183A, WIPF2, RPP38, PANK2, MAPRE1, ZNF468, STK17A, ARID5B, ZC3H7B, AP5M1, GAREM1, UTP25, KCND3, RICTOR, TMEM182, KPNA5, ZNF69, WSCD1, PELO, SLC6A12, MED12, GBA2, ZNF618, UQCC2, YJU2, ZBTB47, UBAP1, MTRF1L, PLPP7, GALNT6, TINCR, MARCHF9, ADAMTS2, TATDN2, IRS1, CLVS2, TLN1, KLHL29, VPS54, RAB4A, MSL2, SMAD4, FBXO17, HBP1, SLC25A48, FAM43B, ZBTB44, GDF11, PUM1, TOPORS, BACE2, GXYLT2, METTL4, ITPKA, CDKN2AIP, JDP2, SSH1, RPRD1A, ZNF32, ZNF518B, RBM4, PHLPP1, MIB1, ZNF384, MACO1, ETV4, NOG, LSM10, RBM4B, MOSMO, SYTL1, CNIH2, GOLGA5, KIF13A, FAM220A, POPDC1, C1QTNF5, TASOR, EDC3, BACH1, SGF29, CCDC160, LARP6, RORB, VAV3, CUL3, PIK3CB, HARBI1, SFRP2, RNF168, ENPP1, TRAPPC10, MTMR2, FAM78A, ZNF571, SLC61A1, MRPS6, ITGB1, SASS6, OCRL, SYNRG, PAPSS2, QDPR, MRGPRF, SFT2D2, POU6F1, ATF7-NPFF, CSK, ZNF641, P2RX7, POLR3H, SATB1, SP8, OPRD1, CCDC102A, SOS1, PARD6B, NCAPD3, ZFP41, DENND4B, ARHGAP11A, DIXDC1, BTBD7, CC2D1B, BCL2L1, SAMHD1, ZDHHC20, DUSP16, ZNF821, ZFTA, TIAM2, VGLL4, HLF, PAFAH1B3, CYB5R4, MDM2, ATP2B4, KEAP1, CERS4, FGFR4, SLC10A5, RABIF, CHN2, FOXC2, BCL7B, TMEM184B, DCAF12, TMCC2, ATP1B3, DBH, SET, TPGS1, N4BP2, CNGA3, IPO9, WRNIP1, C7orf25, CCNG2, CBFA2T3, APPL1, FRAT1, ZNF835, ZNF850, FASTKD5, TACC3, XPOT, SMPD2, AHNAK, ZNF654, MRPS24, CLCA4, C15orf62, BORCS6, SYTL3, HSD11B2, GPN2, PXYLP1, WHAMM, FOXD4, RAI2, SLC35F2, SNIP1, NYNRIN, LARP7, EVA1B, DSE, FBXO27, SAMTOR, CNKSR3, SLC35E2B, ZNF264, PAG1, ZNF652, HELLS, IGSF11, RMC1, KLHL5, SMC1A, SMCR8, TPRG1L, KCNB1, WWC3, SIGLEC1, ATP11C, LIMCH1, DUSP10, SSRP1, INSIG2, PPFIBP2, FYCO1, FAM13B, ZNF420, TAPT1, NACC2, CEP350, SETD1A, ZNF644, RSPO3, CNTF, NHEJ1, TRIP11, CCNG1, FAM151B, DGKG, DTNA, PPP1R1A, USF2, AJAP1, PTPRT, IFRD1, MSH6, LENG1, RACGAP1, OSTM1, MSL1, INPP4B, DNMT1, USP28, SNAP47, ACSL1, FRRS1L, FANCC, USP7, CHST12, KDM2A, DNA2, CNNM2, ATF1, UBL4A, CDK13, ZNF319, E2F6, IFIT1, DRAM1, RBM15B, DCLRE1C, RBPJ, ZC2HC1C, PRKX, EPN3, PARD6A, MAPKBP1, A2ML1, KCTD21, KIAA0232, TCF20, PMEPA1, LUZP1, SGCB, ACP7, LDLRAD3, PRDM4, UIMC1, RUBCN, TEX2, CEMIP2, SLC25A53, CALD1, NCKAP1, NUBP1, MT1F, ZC3H14, FOXO4, IQUB, CMTM3, RSF1, TLK2, C2orf42, ARID4A, PROC, CNOT11, VPS26A, GAS2L3, CDCP1, RASGEF1A, KMT5A, NCOA1, SLC35E1, ZNF467, LPIN2, TENT4B, MRM3, GGPS1, KANSL1, FAM131B, ALDOB, ZNF613, CYTL1, STXBP5, LSP1, NIPBL, PARD3, ARMC3, AKR1C2, ARL6IP6, ATXN7L3, SPECC1, KCNS1, EPHA4, SNX7, HSD17B7, GLI1, C1orf21, ZC3H11A, STEAP1, NPY1R, PPP1R26, NIM1K, PRICKLE2, UBN1, MEIOC, ZDHHC22, HES7, GID4, SLITRK3, LEAP2, RILPL2, WDFY3, PRDM8, MCM7, YBX1, PPP4R3B, CORO1C, LRR1, AKAP19, MEX3D, COL27A1, CLTB, BRI3BP, NDE1, AGAP1, SLC6A4, WNT4, CAB39L, RNF41, LRRN2, RAP2B, GOLM1, ADCY5, ZNF358, SNTB2, EEF2K, LY6G5C, BRD3, AFG2A, ANKH, TTLL5, CEP112, ARHGEF17, ECM2, SOCS6, PEAK1, CXXC4, PCDH10, IRF2BPL, CDYL2, AVEN, C19orf12, RIPOR3, TIGD5, SGK1, ZNF486, RUFY1, SALL2, PITPNM1, GNPNAT1, VTI1B, URI1, ZNF688, CDKN2C, RAI14, DAXX, PROX1, HYLS1, NR2F6, STAG2, KAT14, MTMR3, MGAT4A, SIRPA, TCF3, PIK3R2, ZZZ3, NKAPL, EGLN1, SCRN1, TIAM1, ADAR, TRIM14, KIF1C, ZSWIM3, RAD21, SYDE2, H2BC5, TRRAP, GJC1, TENT4A, HDLBP, AP5S1, IP6K2, ARRDC2, LATS2, ADRA2C, F10, PANK4, MLANA, WAC, EDA, KCNC4, ZNF639, VHL, SMOX, CASC3, WWTR1, SPTSSA, GUCY1A1, SAMD4A, TBC1D8B, TSPAN1, ZNF609, TRIM32, UNC119B, RNF144A, TIAL1, AKAP7, ABCA6, ZNF438, VPS37D, CEP126, EPC2, ZNF792, AMMECR1L, AZGP1, PREX1, OPTN, KPNA4, ZNF771, ZNF175, SAYSD1, SHLD1, ZNF511, NOL4L, CDH26, PNRC1, RORA, KCNA2
